Paper: PMC7322572
Source: Rummagene, which extracts columns of genes from supplementary tables. Genes are given as human symbols even where the study used another organism, and not in the table's order.

Column: supplementary_table_s5_ddaa055.xlsx-Sheet1-Unnamed_1
Caption: Click here for additional data file
Genes (19): NDUFB9 COX7C NDUFB11 NDUFA8 ATP5F1C NDUFB10 ATP5PD ATP5MC1 NDUFAF6 NDUFA7 NDUFA6 NDUFB7 NDUFB4 NDUFB2 NDUFAB1 COX6B2 NDUFA5 NDUFA1 NDUFB3
